Paper: PMC5670352
Gene lists read by software from the paper's tables and supplementary files (Rummagene). Names were converted to human gene symbols, whatever the organism studied; row order is not kept.

Column: table_1.xls-Supp_Table_1-ensembl_gene_id
Caption: (ISG) associated with DC maturation in both mouse and human irrespective of stimuli (Table **S4**)  Differentially expressed genes in dendritic cell (DC) stimulated as a result of activation in vivo. Highlighted in yellow are genes previously identified as being upregulated in DC after activation  Click here for additional data file
Genes (254): TREML2, DYSF, TANC2, ADGRE2, BTLA, DPP4, SORL1, RASGRP3, PAM, AP3M2, LILRB2, TLCD3A, CLEC1A, SHTN1, ETS2, GIMAP1, ATP6V0A1, SLC46A2, ENOX1, RAB7B, CSF1R, CXCR3, SNCA, CACNA2D3, IL1R2, EEIG1, SLCO5A1, SHE, KIF16B, OSBPL1A, NCALD, STING1, GPT2, CPED1, SLAMF8, TYROBP, RAB15, KIAA0513, C1orf21, FCRL6, TMEM25, CHD7, VIPR1, PAWR, THBD, EPB41L3, CD2, FPR3, CCND1, BEND5, TRIM6, TRIB2, SLC15A3, PSEN2, DHRS9, RHEX, ADAD2, ALOX5AP, MS4A14, CD300LF, RTN1, FKBP1B, ENPP1, TGM2, VAC14, NCF2, IRF4, GIMAP7, MSLN, ZBED3, SLC37A2, FCGR2B, CYSLTR1, PRKCA, IRAK2, SIRPA, OLFM1, ENPP3, LAMA5, KMO, PPM1M, LILRB3, SCPEP1, SLC25A4, TESC, RNASE4, TSHZ3, PSTPIP2, TSPAN33, PTAFR, HTR3A, TRPM2, CX3CR1, CD226, ZEB2, TDRD10, ACOT11, LRMDA, C1orf115, TNFRSF10D, FMNL2, GPER1, LRP5, CCND2, COX19, FCER1A, DENND3, BATF3, LIMA1, CARD16, LYST, CORO1B, PMP22, CSTA, HNMT, FCN1, CLEC10A, CYBRD1, OXER1, ENPP4, MS4A7, CTSB, TMEM51, FLNB, ST7, PTK2, ARAP3, ALOX5, IGSF6, LYSMD2, MPP3, ARMH1, SNTB1, CASP1, CD1C, CIART, AIM2, PIGZ, C10orf105, CD1B, RNASE2, TAGAP, GPBAR1, TACSTD2, LACC1, GASK1B, DBN1, ITGAM, DENND2B, SERPINF2, CD1D, IDO1, TOX, LAMP5, RUBCNL, CLNK, ADORA2B, TJP2, MYLK, PPY, SEPTIN3, AGTRAP, ASGR1, GPR162, CD1E, TLR7, TMEM71, PPM1H, MTMR11, FCGR2A, RNF130, CD244, CLEC4A, CLEC4F, SLC24A4, CD163L1, MAFB, ARHGAP10, PLEKHG3, PRKCZ, BIK, ZMYND15, ABCG1, SH3RF2, ZNF462, CSKMT, ASGR2, CAMK2D, ST6GALNAC2, RGCC, CTSW, IL13RA1, TOGARAM2, FZD5, GAPT, GIMAP6, PARP3, EGLN3, PTGER2, CADM1, CHST15, PLPP1, ZBP1, P2RY13, DOK2, ID2, CYP2E1, PPM1J, TMEM14A, F13A1, CES1, CLEC9A, CD300A, MYO5C, FUT8, ERICH5, PID1, GIMAP4, CREB5, VCAN, FCGBP, FUCA1, ZNF662, CPNE3, YDJC, FAR2, PRDM1, PAPSS2, PLXNA1, CYYR1, TNFSF12, MLKL, TLR5, PILRA, NFE2, NLRP12, CD300LB, ALDH3B1, SMO, ASB2, CCR1, HBEGF, TGM5, CLSTN2, IRAK3, GIMAP8, GCSAM, GDPD5, MMP25, ITPR3, ABTB3, ENHO, PNMA1, LRRC1

Column: table_1.xls-Supp_Table_1-external_gene_name
Genes (255): SORL1, ASGR2, SIRPA, RAB7B, CD244, FCN1, FZD5, WDFY4, ZMYND15, CCND2, PSEN2, CADM1, HNMT, DENND3, SH3RF2, TMEM71, LILRB3, OLFM1, PLXNA1, TGM5, TLR5, LRRC1, TMEM51, GPER1, ASGR1, EPB41L3, FCER1A, SERPINF2, TJP2, ENPP1, RUBCNL, MTMR11, ETS2, P2RY13, IGSF6, FCGBP, AP3M2, CASP1, MYO5C, FMNL2, LYST, SLCO5A1, SNCA, CD1B, ALOX5, DPP4, IDO1, ENOX1, TACSTD2, CXCR3, CYBRD1, ATP6V0A1, LIMA1, TSPAN33, ITPR3, PPM1H, BATF3, CD300LB, PPM1J, PAPSS2, NCALD, LACC1, PNMA1, BIK, TRPM2, FUCA1, KMO, CX3CR1, CLEC10A, GIMAP8, SCPEP1, RNF130, NCF2, FCGR2C, CLEC4A, PTGER2, TRIB2, MS4A7, ENPP3, CTSW, TLCD3A, ID2, FAR2, SLAMF8, TOX, SLC37A2, CREB5, PID1, AGTRAP, MPP3, CD226, NLRP12, DYSF, TNFRSF10D, SLC15A3, TNFSF12, SHE, CSF1R, ARAP3, PRDM1, DENND2B, CSKMT, FCGR2A, PAWR, IL13RA1, CLNK, GIMAP1, TLR7, CCND1, IRAK2, MMP25, ALDH3B1, CLEC9A, CARD16, HTR3A, TESC, CIART, PTAFR, FLNB, ASB2, ALOX5AP, PILRA, RGCC, TANC2, ABCG1, YDJC, GPBAR1, RNASE2, ZBP1, PIGZ, ZNF462, C1orf21, EEIG1, FPR3, CD300A, TREML2, GPR162, TRIM6, CCR1, CD1E, ST6GALNAC2, SLC25A4, CACNA2D3, C10orf105, GCSAM, TYROBP, PLEKHG3, MSLN, LAMA5, ZNF662, GAPT, ADAD2, ADORA2B, SMO, GASK1B, VAC14, NFE2, CAMK2D, PPM1M, SHTN1, LRP5, FCGR2B, CD1C, TAGAP, RAB15, PPY, IRAK3, CPNE3, DBN1, PAM, RTN1, ZEB2, COX19, IRF4, CLEC4F, CD300LF, GDPD5, MYLK, OXER1, ENHO, CYSLTR1, KIAA0513, ERICH5, SLC46A2, TMEM14A, PSTPIP2, PTK2, CD163L1, TSHZ3, ARHGAP10, GIMAP6, LILRB2, CD1D, FCRL6, MS4A14, PARP3, ST7, STING1, RNASE4, BTLA, GIMAP7, OSBPL1A, GPT2, MLKL, EGLN3, CORO1B, FUT8, AIM2, ZBED3, BEND5, ADGRE2, VIPR1, ITGAM, CPED1, TMEM25, LYSMD2, CES1, ACOT11, CLSTN2, RASGRP3, KIF16B, THBD, CHST15, PRKCZ, TOGARAM2, SLC24A4, CYP2E1, CTSB, CSTA, ARMH1, F13A1, MAFB, PMP22, DHRS9, VCAN, PLPP1, GIMAP4, IL1R2, ENPP4, TDRD10, TGM2, ABTB3, DOK2, FKBP1B, CLEC1A, LAMP5, CYYR1, PRKCA, SNTB1, LRMDA, CHD7, HBEGF, C1orf115, RHEX, CD2

Column: table_1.xls-Supp_Table_4-Gene_Names_for_Kristen_DEG_stimulated_cells_shared_from_c_wells_uq_edu_au_Christine_Wells_2015-06-22_06_17_02_918440
Genes (347): PUS3, IFIT1, RPL22, LILRB2, NBN, TIFAB, CASP7, MKRN1, ZC3H12A, TFE3, ICAM1, STRADA, NFE2L2, ZNF671, SP140, MXD1, ENDOD1, TP53BP2, IFI44, CDK2, NFKBIE, HAVCR2, TNFRSF1B, ETNK1, SENP5, MEF2D, OBI1, SLC35E2B, GTF2B, CST7, CSNK1D, IFIH1, ZNF514, LAMP3, EVI2B, NCOA7, NT5C3A, PSMD12, GSPT2, THAP11, USP11, LRR1, ZNF562, DCUN1D3, IFITM2, HERC6, LETMD1, IRF1, DUSP5, MAP3K8, ISCA1, NFKBIZ, UBE2G1, TIA1, TRAF1, TRIP10, TXNIP, NR2C2, ZNF689, BATF, FYTTD1, ALB, FAR2, NAV1, SERPINB1, OASL, ICOSLG, GCH1, GPR18, RPUSD2, EZH2, IFIT5, GCNT2, ODC1, ACOX1, CSDE1, NKIRAS1, MAP2K3, ZNF362, CCNH, KLF9, TMEM97, NFIL3, XPC, PUS1, POLR1C, IRF7, TNF, PKIB, GBP4, IRF8, MOB4, FOXJ2, PTPRO, MYC, BAG4, BEND5, COMMD7, PLEK, CCL5, DCANP1, BTG3, ADAM19, FKBP5, ARL5B, CKB, ACSL1, TNFAIP3, KLF6, TOR1B, LILRA5, DNAJA1, EXOSC9, ARIH1, MED8, ZBTB40, RSAD2, UBE2I, MXD4, MFNG, RAB11FIP1, GSK3B, MRFAP1L1, PSMA4, SPPL2A, NFE2L3, SAMD9, OAS1, ZSCAN9, MX1, MCOLN2, NPEPPS, TSPAN13, SLC12A9, IFT20, CMSS1, MOB3C, TASL, VMP1, PCBP2, SERTAD2, CAPS2, PDE4B, LRWD1, MSRB1, TANK, BTG2, SCO2, MX2, CEBPD, NAMPT, PELI1, IL1RN, STX11, DUSP2, ST8SIA4, POGLUT1, MARCKS, FKBP15, GUCY1A1, SOD2, FRAT2, CCNL1, TOMM20, SRGN, RHBDF2, POLR1D, SGO1, STAMBPL1, ATF3, TIFA, IFI27, EMC4, SRRM2, HECTD1, DDX60, RIPOR2, CCNYL1, DRAM1, SMAP2, GABPB1, TIPARP, NFKBIB, SIAH2, ZNF217, HNRNPDL, SLC38A1, LTA, PI4K2B, MASTL, PRAG1, MNT, CGGBP1, NABP1, NISCH, GADD45B, STARD5, IL1B, RPA4, RIN2, AP4B1, NIPBL, TXN, PML, IFFO1, NUP98, ST6GAL1, CYTH4, SLAMF7, ATOSB, ZNF106, ISG15, RAB9A, ZNF589, TMEM87A, CXCL10, AP3M2, DNAJB14, SP100, IFITM1, ZNF526, TENT4B, BAZ1A, BAG6, TUSC2, BIRC3, COXFA4L3, ZMYND19, GBP1, FUT4, RGS1, IFIT2, DYRK2, SAR1B, HERC5, CARD16, DHX58, STARD3NL, IL10RA, TFG, RNF19B, DDI2, CCR2, NUDT16, ISG20, CYRIA, STK17B, IFITM3, NFKBIA, H1-3, KLF13, RIPK2, RGS18, CYB561D1, TMEM203, WSB1, RNF19A, ZNF33B, LMNB1, AGAP6, PPP1R15A, OAS2, SINHCAF, VDR, TNFSF10, FOXK1, SLC46A3, CTDSP2, SSB, HESX1, RRS1, SLC15A4, LILRB4, UBN1, RPL36AL, PIK3R1, TBCC, CLN3, CASP2, ZBTB9, OAS3, SAT1, RASSF4, TRIM8, PATL1, UTP6, IMP3, PPP2R2A, CD38, PARP10, RAB21, SLC31A2, OCIAD1, CD44, IRF9, TTC19, COQ10B, USP21, GARRE1, LDLR, RBM12B, PIGW, PFKFB3, TBC1D14, RCC2, FNTA, EMILIN2, CDKN1A, ERH, HIVEP1, MPZL2, FBXO34, NOLC1, MED9, WDR73, GK, CD55, ADHFE1, ZNF148, IFI6, LNPEP, TSC22D2, PTGER4, GPR183, MED22, PHAX, ATF5, HILPDA, NEMP1, ZFP36, CEMIP2, PTCD2, ATP6V1H, CSRNP1, CHD2, GPBP1, NFAT5, PRKAG2, STARD8, RAB3IP, MTHFD2, WARS1, RUBCN, RAP2A, RPL27A, ZNF581, CD83

Column: table_1.xls-Supp_Table_4-Ensembl_ID
Genes (343): DCANP1, MAP3K8, SPPL2A, HECTD1, EMC4, PATL1, RSAD2, SRRM2, NT5C3A, TIFAB, TMEM87A, CGGBP1, MAP2K3, PDE4B, STX11, TANK, ACOX1, BTG2, PHAX, LILRB2, SMAP2, BAG4, SERPINB1, IL1RN, CD83, SSB, RPA4, CYRIA, VMP1, FKBP5, VDR, DNAJB14, STARD3NL, CD55, IFITM3, CMSS1, SERTAD2, LRWD1, RRS1, BATF, MASTL, TNFSF10, OASL, NFKBIA, SAR1B, STRADA, GBP1, NCOA7, GADD45B, TBCC, OAS2, HESX1, PFKFB3, ZNF33B, ZSCAN9, RPL36AL, TIPARP, SLC46A3, NFKBIZ, ZNF514, ZBTB9, FAR2, TFG, ZMYND19, HELZ2, NFKBIB, SINHCAF, ODC1, CDKN1A, PIK3R1, MKRN1, DUSP2, ZNF362, ST6GAL1, PUS3, TP53BP2, GBP4, CSDE1, ATP6V1H, MOB3C, IFI27, WDR73, SLC31A2, MXD4, PUS1, MNT, ICOSLG, HILPDA, PPP1R15A, NFAT5, IFIT5, PSMD12, GK, CLN3, ZNF106, PARP10, ST8SIA4, MOB4, RAB3IP, HIVEP1, NEMP1, RPUSD2, PPP2R2A, EMILIN2, CEMIP2, ZNF148, POGLUT1, NABP1, IFIT2, LNPEP, KLF13, PELI1, ARIH1, SLC15A4, GCH1, GUCY1A1, TOMM20, PRKAG2, CASP7, TXNIP, NAV1, SLAMF7, UBE2I, RIPOR2, PLEK, MCOLN2, TMEM97, ATF5, NFE2L2, ZFP36, NOLC1, UTP6, ALB, FNTA, ADAM19, UBE2G1, TRIP10, SLC35E2B, ZNF562, MEF2D, ZNF581, BAZ1A, TENT4B, CCNL1, IRF8, MSRB1, IFI6, GTF2B, NBN, TMEM203, BAG6, IFITM1, RGS1, SP140, TBC1D14, IFI44, GABPB1, CAPS2, LETMD1, MX1, USP21, MYC, RIN2, FRAT2, HNRNPDL, GPR18, CST7, TIFA, ZNF526, IFIT1, SLC12A9, TASL, CDK2, CYB561D1, POLR1C, SAT1, TFE3, RPL27A, ISG20, PML, COQ10B, PTCD2, STARD5, FUT4, ZNF217, NFE2L3, RIPK2, TUSC2, THAP11, ARL5B, SLC38A1, CD38, FKBP15, MED8, DDX60, BTG3, SELENOK, ISG15, SP100, CSNK1D, TXN, HAVCR2, LAMP3, ETNK1, ZNF589, CASP2, RUBCN, NKIRAS1, NPEPPS, RPL22, CCR2, ZC3H12A, MED22, CTDSP2, ISCA1, MX2, PTGER4, PSMA4, RGS18, FBXO34, TNFAIP3, LRR1, CCNYL1, DYRK2, PI4K2B, CSRNP1, NISCH, ATOSB, DDI2, WSB1, DRAM1, IL1B, USP11, H1-3, GPBP1, EVI2B, GPR183, NUP98, KLF9, RBM12B, STARD8, LMNB1, ENDOD1, AP4B1, ZBTB40, MED9, LILRB4, ATF3, TIA1, TSPAN13, SAMD9, FOXK1, PTPRO, RCC2, LTA, POLR1D, OBI1, IRF7, SGO1, GCNT2, CXCL10, CD44, AGAP6, ADHFE1, MXD1, IFIH1, STAMBPL1, DNAJA1, RAB11FIP1, TNFRSF1B, ACSL1, CARD16, GARRE1, IFFO1, GSK3B, DCUN1D3, SENP5, IRF9, EZH2, PCBP2, TNF, RNF19B, EXOSC9, MTHFD2, NAMPT, IMP3, NUDT16, IFT20, IL10RA, STK17B, MFNG, CKB, KLF6, OAS1, IRF1, IFITM2, RNF19A, COXFA4L3, TSC22D2, TOR1B, TRIM8, ZNF671, DUSP5, FOXJ2, NIPBL, LILRA5, COMMD7, BIRC3, MRFAP1L1, RHBDF2, TTC19, RAP2A, HERC5, BEND5, HERC6, CHD2, ZNF689, ICAM1, DHX58, PKIB, ERH, CEBPD, LDLR, FYTTD1, MPZL2, UBN1, OCIAD1, NFIL3, XPC, RAB21, CYTH4, NFKBIE, WARS1, OAS3, RASSF4, AP3M2, CCNH, SRGN, GSPT2, NR2C2, TRAF1, RAB9A, SIAH2
